Gene lists read by software from the paper's tables and supplementary files (Rummagene). Names were converted to human gene symbols, whatever the organism studied; row order is not kept.

Genes (2485): GBF1, KLHDC3, SLCO5A1, TP53BP1, MSH6, ROBO2, CDC50A, PRKAR2A, TMEM123, NUCB1, MTOR, SH3RF1, PPM1L, VOPP1, SS18, SLC25A3, CHD7, RTN1, MTDH, DAZAP2, UBXN2B, RPL21, RPS2, SRSF7, TPM4, NOTCH1, MPZL1, CELSR2, BCL7A, H2BC13, GAPDH, METRN, CFL1, AHCTF1, KIDINS220, CDO1, EPB41, POU2F1, APLP1, NEO1, HSP90AA1, GDAP1L1, PCBP4, SORT1, WAPL, H2BC14, MORF4L2, CLASP1, HMGA1, MARK3, IGFBP5, CAP1, KMT5B, GTF2A1, HSPH1, APH1A, RTN3, DGCR2, EML1, TASOR2, PFKL, C1QBP, CCT4, HECTD1, NOTCH2, LTA4H, PDE4DIP, THAP12, CRABP1, ZNF451, PICALM, SLC38A1, PGM2L1, DUSP4, LRP4, APBB2, GLDC, ETFB, MEX3B, BZW2, ARFGEF1, RPL37, H2AC12, RPL34, HTATSF1, CEP97, NF1, DPYSL3, AQR, TRIB2, YWHAQ, ENO1, CSRP2, NFATC3, CAPRIN1, ARF3, TMTC2, ASTN1, BCL11A, NCBP2, PODXL2, SHOC2, LRPPRC, ARL5B, GPRC5B, TBC1D5, AMD1, NR2E1, SYNE2, PDE10A, MSH2, QSER1, RPL7A, HIP1, PCNX4, KPNA2, UQCRB, FBXO21, HMGB3, RPL35, MGA, MAPK6, PABPC1, IREB2, RPL18A, BCL2L13, TBCA, CYP1B1, FLOT2, TP53BP2, PPP1R9A, STIP1, EXTL3, BEX1, RBM25, GRIA1, RAD23B, LANCL1, TRIP12, AKAP6, PAFAH1B1, TRIM24, DYRK1A, PHB2, GOLM1, NRXN1, IP6K2, CERS6, SMC4, NUP133, CEP350, UBR3, YME1L1, H2BC8, NLGN3, STRAP, KCNQ2, PHF2, RHOB, H1-0, PDE4D, NKAIN1, PLXNA1, PSIP1, RALGPS2, UCHL1, DDB1, TSPAN3, PTMA, RPS7, SMC3, RPL27A, PPM1A, CENPF, XRN2, CLIP3, CARHSP1, RASA3, HNRNPDL, EIF3H, TRAF7, ATXN7L3B, THSD7A, VGF, DYNC2H1, GPX4, ETNK1, SRSF6, NHSL1, ANP32A, TNPO1, FOXP2, PPP2CB, ITGB1, RPS29, FAM131B, RPL23, COL1A1, ABCA8, NUP98, DST, FUNDC2, BTG1, ATF6, EIF3K, KNL1, ZNF644, CDC42BPA, PNMA2, RPS4X, IVNS1ABP, SH3BP4, ZBTB20, LMAN1, PAPOLA, NONO, LONP2, VGLL3, HDAC9, INTS1, CDK2AP1, MARCKSL1, SRP9, ITGB8, NCS1, RPL8, N4BP2, MAGED2, ZBED4, FLNC, MPRIP, ANKFY1, CKAP4, ZFR, CHPF, MDH1, ZBTB33, LASP1, TUBB6, CSNK1E, PTAR1, HUWE1, PTEN, GLO1, FAM117B, SETD5, ZNF24, EXT2, BOC, MYO9A, EIF3B, HP1BP3, ERBB2, GTF3C4, GSN, PEA15, TNIK, SMARCAD1, CCT8, NT5DC2, TERF2IP, CCND1, TBCB, FSCN1, TMX4, CXADR, TRRAP, DHX30, ZIC1, GLUL, CAMSAP1, HECTD4, NKD1, VCL, ILF2, SVIL, UBE2L3, MAZ, CACUL1, C14orf132, MYBL2, H3-3A, NREP, LTAP1, HSPA8, H2BC3, H2BC12, EFNB2, SSR3, CDK13, NCSTN, RPS3A, ANXA5, EDF1, UBL3, ANXA2, SUB1, SPIN1, CNTN1, RAB11A, DDX3X, KIFAP3, ODC1, PCYT1B, APC2, HADHA, GALNT2, TSPAN18, TCP1, PDPN, CTBP1, RPS4Y1, RAB2A, SLC25A5, KLF12, TMEM132A, SCD, NBR1, ANKRD12, RPS25, SEPTIN6, PDIA6, MRFAP1, SELENOW, RNF11, EIF4G1, STAT3, VANGL2, CSE1L, SMO, DHX15, PAPSS1, RO60, DNAJA2, NR2F2, STAU1, SUMO3, BTBD3, MAP2, SMARCC2, ADD3, CALM1, BIRC5, MBTPS1, CNOT12, PKN1, NUP50, ABCE1, FYN, PCDH17, PDZD4, AGPAT5, PFN1, PTPRM, BBX, H2BC9, VPS13D, SRSF3, GNA13, PHGDH, IRX2, DKK3, RUNX1T1, EP300, CCDC50, CHSY1, UBR5, APP, HCFC1, COXFA4, GPR153, ITM2C, TM9SF3, ERGIC1, ARHGAP21, JUND, ZBTB18, BICD2, MIB1, ABCA3, CASTOR2, KIF5B, CDC42BPB, RDH11, PHKB, FAM171B, NUP58, MRFAP1L1, TAOK1, PKM, GUK1, RPS15, GREB1L, EPHB2, AGO2, PTPRO, ECEL1, ZMYND8, JUN, GNAI2, ZMYM4, FRAS1, ABAT, FZD3, CHD3, ATXN7L3, AP3M1, ASXL1, ISYNA1, TMED7, CEP192, ALMS1, TMEM47, AP1M1, ARHGAP12, RFC1, FOXN3, PTCD3, CHD1, ALKBH5, HDLBP, ILF3, SFRP1, NKIRAS2, RBM33, AP3D1, MACROH2A1, POLR2B, MAP2K6, NDUFV1, MED13L, NOTCH3, PAM, AGTPBP1, TXNIP, RABGAP1, XPO1, COX6B1, TUG1, MAGI1, AIF1L, RGMB, ATP5F1B, N4BP2L2, KLHDC10, DCAF5, BUB3, MRPS27, RLIM, NSD2, TMEM9, WDR1, PLXNB1, SEC61A1, DENND5B, FEZ1, FZD1, DDX23, LPL, DLGAP5, NRP2, PNN, ZFP36L1, ANKRD50, EIF4A2, C6orf62, ATP13A2, GNG4, GRINA, RAB18, CADM4, PSME3IP1, HNRNPUL1, EIF2AK1, NF2, AARS1, ZNF84, SSR1, SZRD1, KLHL28, DCTN1, KMT2A, ELAVL2, RUVBL2, ACO2, MSI1, MCRIP1, SOX12, DENND5A, KPNB1, RPL13A, MEAF6, HNRNPLL, POLR2E, FGF13, KIF20A, FTL, FZD10, KIAA1191, PNMA1, LPGAT1, KIF3C, KLF6, TFPI2, YBX1, STON2, CNN2, PRKDC, LRP6, LEF1, DNMT3A, LIX1, SETD2, CCND2, ARL4C, EZR, PBX1, RNF20, BMPR2, SEL1L, TMPO, GSK3B, HSPD1, PREPL, SPARC, CCNT2, SF3A3, TYRO3, PNMA8A, YTHDF3, BNIP3L, HMGN2, NCAN, TGFBR1, SIN3A, OGDH, NLGN4X, SARS1, RUSC2, SOS1, SERP1, IST1, PSMB1, MMP15, TCERG1, PBX3, H2AZ1, H2BC5, COL4A1, DPYSL5, ST18, PUM2, SMCHD1, CDH2, AKR1A1, RHOA, PAK2, ZC3H13, AP2A1, ICE1, TMEM97, CTDSP2, SMC2, DDAH1, OPA1, RUFY3, VDAC1, RPL15, BCR, MEGF8, PDS5A, ACTN4, CCT3, SERF2, NUCKS1, NOLC1, TUBB2B, NECTIN1, UBFD1, IRF2BPL, NACA, MEIS2, L1CAM, CUL3, SEPTIN9, IRF2BP2, PHC3, EIF4G2, CALM2, CALU, STMN3, COL6A3, ENAH, TUBB2A, STAU2, UBE2E3, NNAT, PSMD2, SRSF11, RAB6A, B4GALT2, GPBP1, SUMO2, DAPK1, PHF14, DBN1, YTHDF2, MYL6B, XRCC5, MTCL2, RNPS1, TBC1D9B, RTN4, AKAP9, ENPP2, CDK17, SOX11, NDRG4, PPP2R5C, ERP29, PAX6, UBE2H, TRIM44, CEMIP2, NDFIP1, FABP7, MAPK1IP1L, RPL27, HDGF, H3C1, C1orf198, MAPRE1, ARPC2, GFPT1, SESTD1, PTPRD, COL15A1, ID2, MACF1, NAP1L1, CALD1, DCBLD2, MAP2K2, ADGRB2, KHDRBS1, PGD, CCT7, STARD4, KMT2E, GANAB, PARK7, FAM171A2, PPP1CA, H3C2, RPL41, CCNB1, FUBP1, MN1, KPNA6, YARS1, METAP2, GLG1, H1-2, CLU, STX7, PTPRS, APPL1, TIPRL, SMAD2, PLP1, NEDD4L, VPS35, CTCF, ACTR1A, TPM3, GOLGB1, SLIT1, SEPHS1, RBM23, MLLT3, LIMK1, USP34, PCDH18, LDLR, RPS28, SEPTIN3, RAD21, MYH10, TPT1, ROBO1, BRWD1, BRK1, SERBP1, ID3, SEC14L1, ZBTB41, PTPRN2, SUPT5H, AKAP12, ATP2B1, KALRN, EIF3I, MORF4L1, TRIM2, TPI1, NEXMIF, BLCAP, FOCAD, UGGT1, TOMM70, TMBIM6, RPS3, RIC8A, ARHGAP32, SPTBN1, OLFM1, FADS2, AHNAK, UBE2D3, CASC3, AMER2, POGZ, ERH, NEUROG2, COPS8, RPLP0, PSMD3, EXOC4, DNER, KATNAL1, ZMYM2, MMS19, MACROH2A2, SLC4A7, TOR1AIP2, MAP1A, UBQLN1, JAM3, LIG3, UTRN, RAB5B, MCM2, OS9, PLD3, SLC6A8, VEZT, TXNL1, MPDZ, PLOD1, TMEM167A, PAIP1, TNPO2, LSAMP, ZMYM3, ZNF638, BCOR, HSP90B1, ACSL3, H2BC15, H4C1, IP6K1, RNF187, RSBN1, ANKIB1, UNC13B, GMPS, SDF4, H2AC11, CNN3, APCDD1, KDM5A, TET3, FOXK1, HYOU1, RIF1, MARCKS, TAGLN3, ACLY, TRIM13, BTAF1, ADNP2, C11orf58, CSNK2A1, CHST3, RBM10, EEF1B2, KIF2C, PHIP, HNRNPU, KIRREL2, FARP1, TCEA1, SDK2, H1-5, ZEB1, EPB41L5, LRRC59, THRA, CCNA2, ATP2B4, ARHGEF7, SARAF, TXNRD1, SMC1A, CAPZA1, PAX3, MSI2, IK, AKIRIN1, KIF3B, PPIA, DIDO1, OAZ1, SQLE, DMXL2, SLC39A9, PGAM1, KDM3A, RPL12, MYO10, UBTF, NCOA4, EIF1, FNDC3B, GDI2, MSL1, JARID2, GAN, HNRNPK, SF3B1, ELAVL3, DNMT1, RAF1, NUP205, FAM171A1, SOX1, H3C7, SDCBP, WDR6, COL3A1, HIPK3, PHLPP1, H1-3, ERBB4, NRCAM, H2AC6, TMSB15A, SEPTIN7, MGAT5, CPD, TTC28, USP11, SEC31A, CHML, SKA2, GDI1, H2AC20, FASN, RPS5, XBP1, DARS1, CDC27, RBM8A, SPRING1, SEC23B, ZFP90, CAB39, ACTB, IDH2, TRIM37, ARF1, EDNRB, EIF3G, TOX, PRTG, GFRA1, MKI67, HK2, MFN2, ZKSCAN1, KIF2A, UNC5C, DIPK2A, NCOA1, RPS24, CUL4B, LRRC8A, INPP5F, POGK, SCAF11, LMO4, NSMF, RBBP4, PPIB, NDUFB11, CMIP, PACS2, YWHAB, SOX3, DAB2IP, P4HA1, CIRBP, AMFR, STRN4, TPGS2, NUCLEOLIN, DCP2, SCG2, RPLP1, HIPK1, DNAJB6, NPM1, RPL26, ZNF292, JAK1, TMED10, PAICS, WDR45B, TMED4, TBCD, RPS6, ZNF518B, GRSF1, PLXNC1, ARIH1, ZC3H14, GPI, SCARB2, RPL3, SLC44A2, FGFR1, PJA1, DVL3, PTPN13, H1-4, PCYOX1, SUGT1, MCFD2, GAPVD1, RNF41, MAPK4, PLEKHB2, RNF144A, HSPA4L, CKAP2, RPL19, CAPNS1, FSTL1, DNM1L, GAB1, REPIN1, HINT1, PAK1, EIF2S1, PDIA4, IDI1, SNRPD2, H2AZ2, SEZ6L2, PLXNA2, PPP1R15B, FOXG1, BARD1, CRB2, PJA2, SERINC1, EIF3E, SF3B3, NIPSNAP1, PTDSS1, MAP4K4, ZBTB10, DDX6, IL17RD, RPL7L1, ASCC3, RAB8B, BACH2, GNG2, HBS1L, H4C9, EID1, EIF4H, CD276, FTO, NCALD, HNRNPH1, CNOT1, G3BP1, APC, DSTN, RBM26, RABL6, REEP1, AMOT, PSD3, PGAP1, TUBB4B, MYH9, GTF2F1, NFIB, KDELR2, TENM2, H2AC21, MTCH1, ATMIN, MAPRE2, SUGP2, FNDC3A, ADAM9, DYM, ACOX1, EIF3F, AVL9, USP22, FDPS, ZIC2, ARHGEF9, MAPK10, PLK2, HMGN1, G3BP2, NNT, RTL8C, YIPF3, LBH, SCYL2, PRXL2A, PPP1CC, ACVR1B, HNRNPH2, ATF4, CDK1, HACD3, ARPC5, COL18A1, H1-10, MLLT11, SMU1, H3C8, LTBP1, COX7A2, RPL38, PCNA, SEMA3C, UBE2R2, PPP1R12A, FADS1, STOX2, HNRNPR, DUSP16, CGGBP1, MXRA7, HDGFL3, NKAIN3, RPL13, FER, EWSR1, WDR26, STMN1, NLN, TMOD2, PREX1, KCNK10, QARS1, MLF2, FOXK2, SLC39A10, IQGAP1, NECTIN3, HS6ST1, CAPN2, DNAJC5, MAGED1, UBE2N, CECR2, THRAP3, SENP6, GPR161, CRACD, GOLM2, NSD3, WAC, H2BC17, WDR47, CADPS, EFNB3, MCL1, ATP1A2, SLC38A2, DOCK7, FOXO3, NIPBL, ANK2, IGF2R, RPL11, CELF2, PTCH1, GNAS, SUMO1, CLNS1A, NUTF2, UQCRC1, HSP90AB1, CALR, ARHGEF12, LRIG1, TALDO1, CNR1, RIMS3, INTU, RFX3, CCAR2, RPL29, MLLT1, ATCAY, RPL10A, RPL24, EIF4B, DDX21, ADGRL3, PRR14L, AMOTL1, OGA, ANTXR1, RBM15B, RBM12, BLTP1, CPSF1, GTPBP1, PDE4B, KCNQ3, SLIT2, BAZ2A, LBR, C1orf21, SBF1, SYT4, EEF1A1, MAN1A2, EPHA7, VCP, EFR3B, LGALS3BP, MCM3, PRRC2B, FBLN5, MTMR4, VCAN, DCHS1, BASP1, PALM, SREBF2, TNKS, LRRC41, CLIP2, EMC10, SEC62, ANK3, CYCS, APBB1, PHLDA1, ITSN1, RAB22A, SFXN1, CCDC88A, PTBP2, DLG4, CDK14, H4C13, YAP1, SPG11, ALDOC, CLIC4, IGF2BP1, VPS51, REV3L, YY1, CTNNA1, CAD, IPO5, ZNF121, RERE, HNRNPC, PTMS, GNS, SRP72, PITPNM1, PSMB4, FAT3, DYNC1I2, SERPINH1, MDM2, TCF4, RAN, FGD4, FYTTD1, UBE4B, ERGIC3, CLTA, RAB6B, ARRDC3, CCNG2, TMED2, UBE2D2, KAT7, PSMC3, ELAVL4, MTA2, CDK5RAP2, GARS1, SEPTIN2, HDAC5, TMEM33, ATP5MC3, LRRN1, RAB31, SEMA6B, QKI, THSD4, POU3F2, SAR1A, SNRPA, NRAS, ZNF260, MDK, TUBA1C, USP5, SNX3, PCDHGB6, RHOBTB3, RPS26, ATP2A2, PHF21B, METTL9, MYO18A, MLEC, HNRNPH3, SFT2D2, ADGRA3, CHD8, RAB1A, TULP4, GHITM, ZNF532, MASP1, NARS1, KIF1B, EPM2AIP1, RPS8, ZNF207, LAMP1, H3C3, DCTN5, TNRC18, ATP6AP1, CFAP97, GPATCH2L, LCOR, ABHD2, DCLK1, TASOR, SRSF4, SETD3, PON2, TNIP1, SRRM2, CITED2, TTC3, SF3A1, PTPRZ1, RPL14, TRIO, SPAG9, MTPN, SETBP1, NBAS, HTT, LRP2, WSB2, CPNE3, MOB1A, MARS1, VAT1L, EDIL3, FBXW11, PLXDC2, CASK, DTX4, LMO3, SYT1, EIF5, SLC2A1, CENPB, CTSB, NETO2, ATP5PB, FDFT1, H2AC4, KPNA4, ILDR2, MTREX, NCAM1, DPYSL2, KIF5C, PSEN1, HOOK3, MAPK8IP3, SLITRK5, VMA21, NDN, SRPK2, SHROOM3, FZR1, TENM4, TMCC1, NUP93, KIF11, PFKP, CTNND2, CETN2, PIAS1, BSDC1, ZNF148, MBOAT2, TUSC3, NTRK2, AASDHPPT, CDKN1B, PTBP1, SF3B2, CACNA1H, ROBO3, SSRP1, OBSL1, HSPA13, XPR1, YLPM1, NFIA, RPS27A, GCN1, CRIP2, ZSWIM6, GABRB3, CLSTN3, TMEM131, ZFHX4, TRIM33, HIF1A, PLXNB2, CTBP2, PPP6R3, NES, WDR82, ITM2B, RETREG2, RND3, CCNT1, COPE, TSC2, LNPK, P4HB, WNK1, ARL6IP5, SBF2, HES6, FBXL5, CD63, GPM6B, CHD9, TRAM1, VDAC3, PTK7, SPTAN1, HNRNPA1, SEPTIN11, RBBP7, SPAST, EIF3L, GUCY1A2, PELI1, CS, SCD5, RALY, SLC35F1, EMC1, COX7A2L, ALYREF, AGFG1, SOX2, ACTR2, LARP1, IGSF3, MKRN1, RANGAP1, NOP53, STK39, COL6A1, GRB2, PTN, PANX1, TCF12, AP1B1, PDAP1, MTURN, RPL5, H2BC4, BTF3, FUT9, PTGES3, MCM5, SELENOT, SPOCK2, ADD2, LIX1L, PPP4R1, APOE, CACNG4, EPB41L3, TSPAN11, TLE5, AZIN1, HMGCR, ATP6V1A, NCBP1, H2BC6, SMG1, ADD1, MRPL42, SAE1, VSTM2L, CLSTN1, BOD1, HNRNPM, ARF5, NELL2, CBX2, FEM1B, CCSAP, ENSA, ZNF445, BRWD3, ROCK2, SV2A, GNAZ, RPS16, RPL39, TUB, SCAF8, EIF5A, SESN3, DCTN4, EIF3M, TMEM106B, SIPA1L2, ASPM, DDX5, TNFRSF21, MTCH2, CCT2, MARCHF6, CHD2, MAPK8IP1, ERC1, PANK3, TOP2B, DCAF11, DICER1, FNBP1L, ARF4, CREB1, LMNB2, DIO3, DAG1, GAP43, PIK3R3, IRS1, GTF2I, TTYH3, KRAS, NRIP1, RPL30, ARHGAP35, TLE3, TFRC, SSBP3, ADH5, AHCYL1, TMEM151B, RPL23A, ZBTB44, BIRC2, CCT5, FBLN1, ACSL4, PSAT1, ARL6IP1, IQSEC1, MEX3A, MAP4, CPSF2, F2R, GNG12, CXCR4, TSC22D1, HSPA9, CHCHD2, RACK1, GNAQ, PSMD8, MEX3D, CERK, MED13, NIN, ESD, TCF3, ACVR2B, KIF22, SRGAP3, GRB10, RB1CC1, ATP9A, CDK16, ZNF608, SMARCC1, IRGQ, NASP, ZNF146, VAT1, WDFY3, TM9SF4, RCOR2, CLPTM1, PHF3, EIF2S3, UBAP2L, SLC4A8, KIAA0232, SEC16A, XRCC6, CORO1C, TEAD1, ATP1B3, OGT, SPTBN2, U2SURP, SOX4, PCNP, H4C3, KIF26A, FAT4, H2AC13, EPS15, SEC13, SCRN1, PSMA7, PEBP1, BRD7, NCOA2, HDAC6, POMK, PRPF6, LSM4, LAMC1, PLEKHA5, BEX3, INCENP, DNAJC8, RELN, PCDH10, HMGA2, RCN2, CDC5L, CBLB, UBA2, GSPT1, ISLR2, CALM3, ACTG1, TOP2A, SLC44A1, KIF21A, ANKS1A, HNRNPF, PTPRA, KLF7, SUPT16H, NDUFS1, USP19, TENT5A, ATM, NRP1, MAF1, WSCD1, CKAP5, PPIP5K2, KAT6A, NFASC, SPON1, TIAM1, PCM1, TET1, TRA2B, MVB12B, TSPYL4, SNX19, FAM168B, SC5D, PRKAR1A, LIN7A, UBR4, ZNF516, COL11A1, PTK2, PTP4A2, NARF, PCSK1N, IPO9, RAPGEF2, COX7C, CNP, TMSB10, ATRX, ADCY1, TTL, DYNC1LI2, ZMIZ1, CAMTA1, CACHD1, KIF21B, RLF, SPEN, CHL1, NBEA, SMARCD1, KIF5A, RSRC2, HAPSTR1, CRISPLD1, ZNF536, BPTF, PODXL, CBX3, RC3H2, ZFTA, COPS2, TIMP2, SLC16A1, SKIL, RPL36, MYO5A, GRHPR, BPNT2, MMP14, KIAA1549L, CDH11, H3C6, BSG, BCLAF1, YWHAZ, CPSF6, NISCH, PRDX1, IGF2BP2, TET2, GSTA4, ADNP, RHBDD2, EBF3, UQCRC2, ARID1B, MID1, GATAD2A, ENO2, ATRNL1, HIPK2, NCOR1, H2BC10, ARLN, TM9SF2, NAP1L3, UBA6, PPT1, EXOC5, NUP155, CRKL, CCT6A, ZNF91, TKT, USP10, SLC3A2, RHNO1, PIKFYVE, IGFBPL1, RSL24D1, JMJD1C, GLI3, RSL1D1, RRAGD, IGF1R, PHLDB1, RAD54L2, ZC3H12C, RNF10, CNTFR, CBL, STT3B, MMD, SULF1, LARS1, UBXN4, KNTC1, SRP14, HNRNPL, SCN3A, GNB4, SLAIN1, PFKM, ATP8A1, RIMS1, RNF152, SRSF10, TNRC6B, LAPTM4B, AGO1, DYNC1LI1, BAZ1B, TMEM245, SLC1A3, COL1A2, TSPAN14, SRSF1, UBB, SND1, H3C12, CD81, CELF1, HMGB1, RMND5A, ATP5F1E, MECP2, OLA1, FAT1, LRP1, CLASP2, CABIN1, TRIM36, CLIP1, DYNLL1, ST8SIA1, H2AX, RTRAF, PPP1R9B, NXN, APPBP2, LRP3, KIF1A, MEGF9, LMNB1, MDN1, ZZZ3, WBP11, ZDHHC9, TIA1, FBN2, STMN2, PHF6, MRC2, FAM168A, SMAD4, H3C10, HDAC2, INSIG1, JPT2, RAP2A, RBM3, MEX3C, RASAL2, CNTN2, SEMA6A, XPO6, ATP6V0E2, PI15, MVD, ATP1B1, CKB, ACADVL, SNRNP70, VAPA, SLC8A1, SPRED1, AGAP1, FAM199X, COL5A1, FAM107A, TPR, ZIC3, KLHL7, PKIA, SURF4, ACIN1, BLTP2, TUBA1B, CNBP, IL6ST, GALNT1, YWHAG, PPIG, MEIS3, FOXJ3, SIK2, SMS, RTF1, ATXN10, ATF7IP, USP9X, AHCY, MARCHF7, NUP153, EPRS1, VIRMA, CDK6, ASCL1, B4GALNT4, TRIR, RPL7, ATRN, PTPA, PAK3, AKAP11, XPO5, TFDP2, TTBK2, DDOST, SALL1, FKBP10, NCAPD2, PEG10, CA12, H2AC14, PLTP, RB1, IPO7, MEST, SHISA5, TMEM59, SNX27, FMNL2, TBC1D16, PRMT2, CBX5, TSPYL1, FAM219A, AMOTL2, NLGN1, CELSR3, USP1, LDB1, KDM5B, STMN4, NTN1, ADGRB3, PFN2, DCAF7, DHCR24, ASAH1, PCNX1, AGRN, EPN1, TMEM170B, STRBP, NPAS3, SLC16A2, ZYG11B, UPF1, OAZ2, VEGFA, PAG1, SLC22A17, FGFR3, EBF1, DRAXIN, RPL31, GOT2, FAU, SNN, TRIM28, CDK5R1, BNIP3, KIAA1549, CDC20, MAP7D1, RPLP2, LAMP2, BAZ2B, TLN1, ACTR3, POLD2, CST3, CDC42EP4, PRDX6, COPA, GNAO1, AFDN, PEG3, ZNF618, INSM1, SH3GLB1, H4C5, SLC30A9, USP3, RPRD1A, PRKCSH, SNRPB, H4C8, SLC1A4, ID4, RNF40, BZW1, AP1G1, MSN, CHP1, TMSB4X, CRMP1, ECPAS, ANP32E, LRRC4B, APEH, GNB1, ZBTB5, STARD7, UBE3A, APLP2, RNF38, RPS23, SMARCA5, CYFIP2, PPM1G, PHC2, DR1, EEF1A2, SELENOI, GPBP1L1, RTL6, UBA52, HSPA4, RPS13, PSMA4, GTF3C1, KMT2C, PGK1, DYNC1H1, LRRN3, LIN7C, DEK, PATZ1, ZNF704, RPL10, EPHA4, JAM2, SELENON, RRM1, NFE2L1, TLE1, INA, WDR33, FLNB, CELF3, LAMB2, TNFAIP1, IMMT, DHTKD1, RGMA, JAG1, NGRN, CIC, TMTC4, ELOB, PDLIM5, MCC, BTBD2, HELZ, TOMM20, H2BC26, PSAP, RBMX, SP1, KARS1, ATP5F1A, RAB10, CBX1, LRP8, RPSA, CREBBP, SLC5A3, PSMD1, CBX6, SLC39A6, LLGL1, PRDX5, PNRC1, RCC2, ZNF124, CELSR1, MYL6, ATF2, AP2M1, API5, CHD6, CRABP2, RPS14, DCN, HNRNPAB, H2BC21, TAF7, MLC1, POR, SSR2, TRAK1, CPE, CCNG1, PTPRG, NSG1, RPS12, MCM7, COL4A2, RDX, COPG1, PIK3C2B, SH3PXD2B, BCKDHB, FRYL, RPS20, AUTS2, TNC, CHRDL1, NUMA1, ZNF423, ATAD2, ADAR, ZNF254, UBA1, ATP6V1G1, SLC25A1, VBP1, ANXA6, ITGAV, RBPJ, ZNF652, TNPO3, ZNF106, ARNT2, NDST1, B4GALT5, LGR4, ARID2, POU3F3, DHX40, CCAR1, CUX1, MSMO1, KTN1, GSTP1, PLPP3, H2AC25, SET, PCF11, RBM39, DCX, ATP13A3, TSN, ARK2C, SLC2A3, MYCBP2, PRMT1, NAA15, SECISBP2L, GNB2, MCM4, KHSRP, CCSER2, PPP2R3A, CAPZA2, TUT4, PLCG1, CD99L2, COLGALT1, PGRMC1, H2AC8, EPHA3, SDK1, CD2BP2, ARPP19, RPS15A, DCTN2, CSRNP3, CLTC, PARD3, BUB1, FZD7, ELAVL1, H4C2, SOX9, COPB1, VCAM1, JPT1, PPP4R3A, CLCN3, FBXL19, IGFBP2, DPYSL4, PNRC2, KIAA0930, SEMA5B, TMEM178B, PAFAH1B2, HERC1, TCF25, DDIT4, HNRNPA1L3, USP47, LIFR, HSPA5, MAP1B, SSBP2, CTNNB1, CCNB2, ADGRG1, HMGB2, MDH2, PUM1, PSMD4, SMAD5, GPM6A, ARRDC4, NOL4L, EIF3A, MAP3K2, PTOV1, TNKS2, EFNB1, ST6GAL2, MYL12B, MMP16, FTH1, PCDH9, OSBPL8, LRRC8D, CNOT7, PLK1, CPLX2, ZNF664, RPL37A, IARS1, WNK3, SACS, PDIA3, H2BC11, NHLRC2, MCMBP, SNX6, IDH1, SMARCA4, PPP1CB, HK1, FKBP4, H2BC7, PI4KA, TLE4, ANKRD17, HSDL1, SOD1, XPOT, VTA1, PTPRF, WLS, MAPK1, DOCK1, TUBGCP2, GLUD1, NSD1, ZC3H7B, KDM5C, ZFAND5, FLII, FN1, C6orf89, ZNF521, PLS3, SDC3, CD200, PITPNC1, CSDE1, CENPV, ZNF219, RPS11, USP9Y, FRS2, DLK1, HSBP1, PBRM1, ZMYND11, KLHL9, ATP6V0A1, CD24, ACVR2A, NME4, RPS27, ATAD1, SNRNP200, ARB2A, COPZ1, MXI1, DDX17, SOX5, NUDCD3, SH3GL1, PDXK, XYLT1, IGDCC3, SP3, STAG2, AKT1, TRO, CAND1, PPP4R2, RACGAP1, CTNNA2, SCAMP1, CYB5B, FJX1, HNRNPA2B1, PLPPR3, TUBA1A, NUFIP2, EIF4G3, KDM1A, AFF2, SYT13, B3GAT1, SH3BGRL, RPL18, CCNI, RPN1, MYEF2, PPP4R3B, ARHGAP5, CAMK2D, MEGF10, PYGB, NSG2, SPCS3, ARID5B, H3C11, ARCN1, TANC2, BMP7, PRKACB, SDC2, LRRTM2, H4C4, EHMT1, DLGAP4, ATP5MC2, EPHA5, CYRIB, ALDH18A1, USP7, PPP2R5E, SERINC3, TENM3, ELOVL5, KAT6B, PTBP3, CADM1, RC3H1, WTAP, ATP6AP2, KLHL24, OSBPL9, TSPAN5, TXLNA, RNF130, SHMT2, PNISR, COL5A2, EIF3D, ABI2, CHLSN, PRRC1, TMOD3, RANBP2, RASSF2, RFX7, ST8SIA4, HSD17B4, BCL11B, UBXN7, PDE3A, GNAI3, ZEB2, ASPH, FHL1, GRN, GMFB, ADGRV1, KBTBD6, SLC1A2, FXR1, USP24, PAFAH1B3, NDUFS5, UBC, TBL1XR1, PPA1, MYO1B, LIMCH1, COL6A2, SON, FAM234A, SGPL1, COPB2, HDGFL2, STT3A, LAMA2, PTPN11, DNAJA1, UBE2S, DYNLL2, SP4, GPS1, FLNA, DCC, VIM, ARHGEF2, RAB3C, APMAP, USO1, SGTA, ERBIN, BTF3L4, U2AF2, APEX1, SUCO, PPP2R1A, RNMT, UBE2C, ADCYAP1R1, ST13, NRXN2, DAAM1, MAP6, ZNF609, RPL32, PTTG1, SBNO1, CSNK1A1, VEZF1, ATP5F1C, KANSL3, JAKMIP2, VPS26B, DHX9, BCAT1, ECT2, YEATS2, EIF4EBP2, AP2B1, ZNF462, SNAPC3, SBK1, PLCH1, RPL28, RPL35A, PRDX2, YES1, RPL9, TUFM, STK25, GIGYF2, EEF2, COX4I1, RPN2, UHRF1, ACAT2, DHCR7, BIRC6, CDKN1A, TAX1BP1, SFPQ, ADGRL1, VDAC2, KDM3B, GPSM1, PTGFRN, GATM, GPC1, CDS2, MAPK8, RSF1, YWHAH, CXXC5, SYT11, SPARCL1, DNAJC10, NR2F1, PSMB7, ADGRL2, SALL2, PTTG1IP, RALGAPA1, DCLK2, CAMSAP2, EFTUD2, ASH1L, HMGCS1, H4C12, TEAD2, EIF2S2, RPL6, TPX2, LDHA, RPL4, RPS19, FKBP8, LMTK2, KPNA3, AKAP13, SEC23A, GPC2, CDV3, SETX, CPEB4, COTL1, FGFBP3, PLEC, CDC25B, SPECC1, RANBP1, NAA50, PRRC2C, EVL, MKLN1, RNF145, PPP1R14B, HNRNPA0, ADAM10, ENC1, ARID1A, AFF4, GPT2, SHC3, DIP2B, NEFL, RFX4, SORBS1, NCKAP1, CANX, H3-3B, KCTD20, VPS72, SMARCA1, AGPAT4, FXYD6, RALGAPB, PARP1, RPL22, SORCS2, RAC1, BACH1, NAV1, SKIC3, SCAP, PRPF40A, H2AC16, H2BC18, PRKAR2B, ABL1, ZDBF2, TARS1, USP33, KDM4B, KDELR1, GPR107, SF1
Column: sj-xlsx-11-bbi-10.1177_11779322231224665.xlsx-Dementia-Unnamed_0

Genes (139): TUBG1, AICDA, NCBP1, BCAT1, DNM1L, DLAT, ETF1, MAT2A, BOP1, PRKDC, CCR7, MDM2, FUBP1, CDK6, ATP2A2, EIF5, TSR1, API5, SF3B3, MTOR, FKBP4, FLNA, CLTC, MSH6, MYH9, HSPA8, SRM, CCT6A, RSU1, ATIC, NUP160, MYH10, HSP90AA1, SMARCA2, POLR1A, WDHD1, PDCD11, NUP188, NUP155, NBEAL2, INTS13, CAD, HEATR1, AP2A1, CBX5, TRAF1, FTSJ3, MAVS, GBE1, CBX6, GFM1, DYNC1H1, ASCC3, STRAP, DDX46, SSH1, ANKRD52, DICER1, MTHFD1, EML4, DFFA, MCM4, CSE1L, SRI, ZC3H12C, IPO5, STK38L, IPO7, PSMC3, GAS7, ANKRD33B, CTNND1, HSPH1, MYBBP1A, HNRNPM, ZMAT3, DPP3, DTX4, DNAJA1, TIMELESS, DHX37, SMC1A, HIC1, CRYBG1, TCP1, XPO5, LARP4, DCTN1, FEN1, PASK, REC8, UNG, CCT3, ATP6V1A, SLC20A1, DNMT1, RRM1, CCT2, KPNB1, FARSB, MCM2, ZC3H4, KLHL6, XRCC5, MTCH2, LMNA, PFAS, HELLS, PEG10, SNRNP70, SF3A1, RARS1, PSMD2, NUDC, FUS, NIBAN1, CLUH, DDX1, PRKACA, POLE, DHX9, RBM19, NOL6, GCN1, AGPS, NOP56, SEC11C, MSH2, HCFC1, RRM2B, TMEM106C, FARSA, CPOX, STIP1, LETM1, PSMD1, VASH2, EIF4G1, BLTP2
Column: sj-xlsx-9-bbi-10.1177_11779322231224665.xlsx-GSE74263-Unnamed_0

Paper: PMC10865946
